Source: Rummagene, which extracts columns of genes from supplementary tables. Genes are given as human symbols even where the study used another organism, and not in the table's order.

Genes (276): ACBD5 ADAMTS7 ALKBH5 ALPK1 ANXA5 ANXA7 APOL1 ARNT ARSA ATF4 ATG13 ATG4A ATG4C ATG7 ATG9B BAG1 BAK1 BAX BCL2L1 BECN1 BID BIRC5 BNIP3 C5 CANX CAPN1 CAPNS1 CAPS CASP1 CASP3 CASP4 CASP8 CCL2 CCR2 CD46 CD93 CDKN1B CFLAR CHAF1B CHMP2A CHMP2B CHMP4A CHMP4B CHST3 CISD2 CLDN7 CRNKL1 CSPG5 CTSA CTSB CTSD CX3CL1 CXCR4 DAP DDIT3 DIRAS3 DKKL1 DLC1 DNAJB1 DPF3 DRAM2 DZANK1 EDEM1 EEF2 EGFR EIF2AK2 EIF2AK3 EIF4G1 ERBB2 ERN1 FADD FAM13B FANCC FANCF FANCL FAS FBXO7 FGF14 FGF7 FKBP1A FNBP1L FOXO1 FUNDC2 FXR2 GAA GABARAP GABARAPL1 GABARAPL2 GAPDH GDF5 GMIP GNAI3 GOPC GRID1 GRID2 H3C10 H3C4 H3C6 HAPLN1 HCAR1 HDAC1 HK2 HSF2BP HSP90AA1 HSP90AB1 HSPA5 IFI16 IHO1 IKBKB IKBKE IL24 ITGA3 ITGA6 ITGB1 ITGB4 ITPKC KCNK3 KIF5B LAMP1 LAMP2 LAMTOR1 LAMTOR2 LARP1B LENG9 LGALS8 LIX1L LMCD1 LRRK2 LRSAM1 LSM4 MAP1A MAP1LC3A MAP1LC3C MAPK3 MAPK8 MAPK8IP1 MAPK9 MBD5 MFN1 MFN2 MLST8 MRPS2 MTMR14 MTMR3 MTOR MTSS1 MYC MYLK NAMPT NDUFB9 NFE2L2 NFKB1 NLRC4 NME2 NRG3 NTHL1 P2RX5 P4HB PDK1 PDK4 PEA15 PELP1 PEX13 PFKP PIK3CB PLOD2 PPP1R15A PRKAA1 PRKAB2 PRKAG2 PRKAR1A PRKCD PRKD2 PRKN PSEN1 PTEN PTK6 PTPN22 RAB33B RAC1 RACK1 RB1 RBM18 REEP2 RFWD3 RGS19 RHEB RIMS3 RNF185 RNF41 RPS27A RRAGA RRAGB RRAGC RRAGD RUBCN S100A8 S100A9 SAR1A SCN1A SERPINA1 SESN2 SFRP4 SH3GLB1 SIRT1 SLC1A3 SLC1A4 SLC25A19 SLC35B3 SLC35C1 SLC6A1 SMURF1 SNAPIN SNRPB SNRPB2 SNTG1 SNX14 SPATA18 SPHK1 SQSTM1 ST13 STAM STAM2 STAT2 STK32A STX17 SUPT3H TBC1D25 TBC1D5 TBK1 TCIRG1 TEAD4 TIGAR TMBIM6 TMEM39B TMEM59 TMEM74 TNFSF10 TOMM20 TOMM22 TOMM40 TOMM70 TP53 TP53INP1 TP53INP2 TP63 TP73 TRAPPC8 TREM1 TRIM17 TRIM5 TSC1 TSC2 TSG101 TXLNA UBB UBC UBQLN2 UBQLN4 VAMP3 VAMP8 VEGFA VMP1 VPS28 VPS33B VPS37C VPS41 VPS4A VTI1A VTI1B WIPI1 WIPI2 YIPF1 ZCCHC17 ZNF593 ZNF681
Column: CAM4-10-1848-s002.xlsx-Sheet1-276-ARGs-Supplementary_1
Caption: proportional hazards regression modeling, p < 0.05 was perceived as statistically significant (Supplementary Material **S1**)  Supplementary Material  Click here for additional data file

Genes (483): ABL1 ACBD5 ACIN1 ADAMTS7 AKR1E2 ALKBH5 ALPK1 AMBRA1 ANXA5 ANXA7 APOL1 ARNT ARSA ARSB ASB2 ATF4 ATF6 ATG10 ATG12 ATG13 ATG14 ATG16L1 ATG16L2 ATG2A ATG2B ATG3 ATG4A ATG4B ATG4C ATG4D ATG5 ATG7 ATG9A ATG9B ATIC ATP13A2 ATP1B1 ATP5IF1 BAG1 BAG3 BAK1 BAX BCL2 BCL2L1 BECN1 BID BIRC5 BIRC6 BLOC1S1 BNIP1 BNIP3 BNIP3L BOC C1orf210 C5 C9orf72 CA7 CALCB CALCOCO2 CAMKK2 CANX CAPN1 CAPN10 CAPN2 CAPNS1 CAPS CASP1 CASP3 CASP4 CASP8 CCL2 CCR2 CD163L1 CD46 CD93 CDC37 CDKN1A CDKN1B CDKN2A CFLAR CHAF1B CHMP2A CHMP2B CHMP3 CHMP4A CHMP4B CHMP4C CHMP6 CHST3 CISD2 CLDN7 CLEC16A CLVS1 COX8A CRNKL1 CSPG5 CTSA CTSB CTSD CX3CL1 CXCR4 DAP DAPK1 DAPK2 DDIT3 DIRAS3 DKKL1 DLC1 DNAAF2 DNAJB1 DNAJB9 DPF3 DRAM1 DRAM2 DYNLL1 DYNLL2 DZANK1 EDEM1 EEF2 EEF2K EGFR EI24 EIF2AK2 EIF2AK3 EIF2S1 EIF4EBP1 EIF4G1 ELAPOR1 EPG5 EPM2A ERBB2 ERN1 ERO1A FADD FAM131B FAM13B FANCC FANCF FANCL FAS FBXO7 FCGR3B FGF14 FGF7 FIS1 FKBP1A FKBP1B FNBP1L FOS FOXO1 FOXO3 FUNDC1 FUNDC2 FXR2 GAA GABARAP GABARAPL1 GABARAPL2 GABRA5 GAPDH GDF5 GMIP GNAI3 GOPC GRID1 GRID2 H3C10 H3C4 H3C6 HAP1 HAPLN1 HCAR1 HDAC1 HDAC6 HGS HIF1A HK2 HMGB1 HPR HSF2BP HSP90AA1 HSP90AB1 HSPA5 HSPA8 HSPB8 IFI16 IHO1 IKBKB IKBKE IL24 ILRUN IPPK IST1 ITGA3 ITGA6 ITGB1 ITGB4 ITPKC ITPR1 KCNK3 KCNQ1 KIF5B KLHL24 KRCC1 KRT15 LAMP1 LAMP2 LAMTOR1 LAMTOR2 LAMTOR3 LARP1B LENG9 LGALS8 LIX1 LIX1L LMCD1 LRRK2 LRSAM1 LSM4 MAP1A MAP1LC3A MAP1LC3B MAP1LC3B2 MAP1LC3C MAP1S MAP2K1 MAP2K7 MAP3K12 MAPK1 MAPK3 MAPK8 MAPK8IP1 MAPK9 MARK2 MBD5 MBTPS2 MDH1 MEX3C MFN1 MFN2 MLST8 MRPS10 MRPS2 MSTN MTMR14 MTMR3 MTOR MTSS1 MYC MYH11 MYLK MYOM1 NAF1 NAMPT NBR1 NCKAP1 NDUFB9 NEFM NFE2L2 NFKB1 NHLRC1 NLRC4 NME2 NPC1 NR2C2 NRBF2 NRG1 NRG2 NRG3 NTHL1 NUP93 OBSCN OPTN P2RX5 P4HB PACS2 PARK7 PARP1 PDK1 PDK4 PEA15 PELP1 PEX13 PEX14 PEX3 PFKP PHF23 PHYHIP PIK3C3 PIK3CA PIK3CB PIK3R4 PINK1 PLEKHM1 PLOD2 PNPO PPARGC1A PPP1R15A PRKAA1 PRKAA2 PRKAB1 PRKAB2 PRKAG1 PRKAG2 PRKAR1A PRKCD PRKCQ PRKD2 PRKG1 PRKN PSEN1 PTEN PTK6 PTPN22 RAB11A RAB12 RAB1A RAB1B RAB23 RAB24 RAB33B RAB5A RAB7A RAC1 RACK1 RAF1 RB1 RB1CC1 RBIS RBM18 REEP2 RELA REP15 RETREG1 RFWD3 RGS19 RHEB RIMS3 RNF185 RNF41 RPS27A RPS6KB1 RPTOR RRAGA RRAGB RRAGC RRAGD RUBCN S100A8 S100A9 SAR1A SCN1A SERPINA1 SESN2 SFRP4 SH3GLB1 SIRT1 SIRT2 SLC1A3 SLC1A4 SLC22A3 SLC25A19 SLC35B3 SLC35C1 SLC37A4 SLC6A1 SLCO1A2 SMURF1 SNAP29 SNAPIN SNF8 SNRPB SNRPB2 SNRPD1 SNRPF SNTG1 SNX14 SPATA18 SPHK1 SPNS1 SQSTM1 SRPX ST13 STAM STAM2 STAT2 STK11 STK32A STOM STX12 STX17 SUPT3H TBC1D17 TBC1D25 TBC1D5 TBK1 TCIRG1 TEAD4 TECPR1 TECPR2 TFEB TIGAR TMBIM6 TMEM203 TMEM208 TMEM39A TMEM39B TMEM59 TMEM74 TNFSF10 TNIK TOLLIP TOMM20 TOMM22 TOMM40 TOMM5 TOMM6 TOMM7 TOMM70 TP53 TP53INP1 TP53INP2 TP63 TP73 TRAPPC8 TREM1 TRIM17 TRIM5 TSC1 TSC2 TSG101 TUSC1 TXLNA UBA52 UBB UBC UBQLN1 UBQLN2 UBQLN4 ULK1 ULK2 ULK3 USP10 USP13 USP30 UVRAG VAMP3 VAMP7 VAMP8 VDAC1 VEGFA VMP1 VPS11 VPS16 VPS18 VPS25 VPS28 VPS33A VPS33B VPS36 VPS37A VPS37B VPS37C VPS37D VPS39 VPS41 VPS4A VPS4B VTA1 VTI1A VTI1B WDFY3 WDR45 WIPI1 WIPI2 XBP1 YIPF1 ZCCHC17 ZFYVE1 ZKSCAN3 ZNF189 ZNF593 ZNF681
Column: CAM4-10-1848-s001.xlsx-483-ARGs-Supplymentary-483-ARGs-Supplementary_2
Caption: regression modeling, p < 0.05 was perceived as statistically significant (Supplementary Material S1 and **S2**)  Supplementary Material  Click here for additional data file

Paper: PMC7940225
